Paper: PMC11402828
Gene lists read by software from the paper's tables and supplementary files (Rummagene). Names were converted to human gene symbols, whatever the organism studied; row order is not kept.

Column: fimmu-15-1429836.nxml-Table_1-Molecular_pathway
Genes (11): GSTZ1, FNDC5, ALDH2, MYC, CDCA2, TRIM25, SLC27A5, SOCS1, UBR7, CPLX2, NOX4
